Gene lists read by software from the paper's tables and supplementary files (Rummagene). Names were converted to human gene symbols, whatever the organism studied; row order is not kept.

Genes (43): AGRN, ATP8B3, ATXN7L3B, C1orf116, CAPN8, CDKN2D, CPNE6, CREBRF, CTCFL, DNAJB2, EEF1A2, EPHA2, FGFR3, FOSL2, GAL3ST1, HMOX1, IER2, IL6R, KDM6B, KRT5, KRT9, LGALS1, LGALS7, LGALS9C, LIF, MAFK, NGFR, NOTCH1, ONECUT3, P2RX2, PALM3, PAX5, PDGFB, PHRF1, PIGM, PPM1D, RNASE1, SEMA6B, SH2D3C, SH3TC1, SMAD7, SYT11, TH
Column: elife-28383-fig3-data2.xlsx-Genes-gene
Caption: annotated transcription start sites, with 41 showing increases, as opposed to decreases, in expression (**Figure 3—source data 2**)  PRDM9-bound genes with differential expression

Paper: PMC5705219
